Paper: PMC4878535
Source: Rummagene, which extracts columns of genes from supplementary tables. Genes are given as human symbols even where the study used another organism, and not in the table's order.

Column: mmr-13-06-4535.nxml--Diff_validated_targets
Caption: the AF tissues. The expression levels of the 14 miRNA-mRNA pairs are presented in **Table I**  Selected miRNA-mRNA pairsAKAP12ARID1ABNIP3LCREB1EGFRERBB4FOXO3PIAS1PIK3R1TIMP3YY1ZBTB20
Genes (12): PIAS1 TIMP3 BNIP3L EGFR YY1 FOXO3 ERBB4 ZBTB20 PIK3R1 ARID1A CREB1 AKAP12
